Source: Rummagene, which extracts columns of genes from supplementary tables. Genes are given as human symbols even where the study used another organism, and not in the table's order.

Genes (43): EPG5, GSDMD, NMI, BSG, IL18RAP, DYSF, LIMK2, TRIM22, PLEK, NPC2, FGF13, TIMP2, UBE2D3, TXN, NFASC, IL4R, RASSF2, BST1, IFI6, CKAP4, SH3BP1, IL33R, SEC14L1, IL31RA, SLC15A4, TLR9, C5AR2, ATP6V0C, PARP14, AIM2, CASP4, TRAF7, PDE2A, CREB3, NFKBIZ, ICAM3, ZYX, LHFPL2, MAPK13, SPRY3, RPS6KA5, CD274, GRB10
Column: SupplementaryTable5RNAseqGroupAvs118.xlsx-GSEA-GO-Unnamed_130
Caption: The PBMC transcriptome data from the CF (**Supplementary Table 5**)

Genes (43): DUSP2, PINK1, TANK, GCH1, IFIT3, NBN, NFAM1, TRIM22, CA4, TRIM6, IL31RA, LAMP3, NFE2L2, MMP9, SLC15A4, YTHDF3, EPG5, GHRL, PTPRN2, RAP1GAP, PRKD2, PLAUR, GADD45B, CSK, DAPK2, UNC119, SELENOK, SOCS1, STAT2, LDLR, IL27, MDK, TLR6, SLPI, TNFAIP6, MAPKAPK2, CD177, FZD5, IRAG2, DNAJA1, CTSD, VDR, SH3BP5
Column: SupplementaryTable5RNAseqGroupAvs118.xlsx-GSEA-GO-Unnamed_131
Caption: The PBMC transcriptome data from the CF (**Supplementary Table 5**)

Genes (43): MAP3K11, PLAU, PP2D1, MAP2K7, CCNK, IFNGR1, ZBP1, CEACAM3, PDE4B, STX10, ASTL, CCN3, IFIH1, FAS, IFI6, IFIT2, RAF1, IRAG2, BAP1, CTSA, PML, FGR, ALOX5, TRAFD1, TUBB4B, SLC11A1, PPIF, C3AR1, RALBP1, TLR1, CARD16, SIN3A, SCYL1, ATP11A, IL1RN, CSF1, TCIRG1, SERPINA1, LILRA5, IFNGR2, MCTP1, TRIB1, SYAP1
Column: SupplementaryTable5RNAseqGroupAvs118.xlsx-GSEA-GO-Unnamed_132
Caption: The PBMC transcriptome data from the CF (**Supplementary Table 5**)

Genes (43): IL18R1, CCL3, INPP5K, NBEAL2, RB1CC1, NHERF4, COTL1, F12, IFIT3, HCK, LRG1, SERPINB1, GAB2, TBK1, MAP3K2, DCST1, IKBKG, LCP2, STX3, RAB8A, SDCBP, CTSA, TYROBP, GBP1, NFE2L2, ADAR, NFASC, S100A12, C5AR1, UNC93B1, BMP2, PIM3, RAF1, CSK, TRIM22, HYAL2, CXCL1, RAB1A, RAB43, ADCY4, IRF9, NMI, CNN2
Column: SupplementaryTable5RNAseqGroupAvs118.xlsx-GSEA-GO-Unnamed_133
Caption: The PBMC transcriptome data from the CF (**Supplementary Table 5**)

Genes (43): IL4R, LRG1, HDAC5, SAMSN1, SIGLEC10, CXCL8, BCL6, MCL1, LILRA5, PLAUR, RELL1, SIGLEC5, PIM3, SEMA4D, ABCD1, SPHK1, PAK1, TNFAIP3, TANK, MCOLN1, SYAP1, CD46, GRK2, RAB3A, UNC13D, PML, TNFRSF1B, CACUL1, BID, PTPRN2, RAB5A, IL10RB, ALPK1, NFAM1, IFIT2, TIMP2, PYGL, GPSM3, ROCK1, ISG15, RGS2, NFKBIA, B2M
Column: SupplementaryTable5RNAseqGroupAvs118.xlsx-GSEA-GO-Unnamed_134
Caption: The PBMC transcriptome data from the CF (**Supplementary Table 5**)

Genes (43): UNC13D, APOA2, RNF31, OSM, SLC9A1, LRRK2, LTBR, ITGA1, NFKBID, SGK1, PYGL, ZC3H12A, SPRED2, IL1R1, BCL10, ICAM1, TNFAIP6, TNFSF14, ATP11A, IL33R, SYNGR2, TIFA, SFRP2, SERPING1, ADAM17, CD53, SIRT2, ADCY4, NPC2, CAMKK1, ING2, FZD5, SOCS3, ITPRIP, IRF9, GGT1, CISH, TNFRSF1A, DOCK4, PLSCR1, AP1M2, IGF2R, CANT1
Column: SupplementaryTable5RNAseqGroupAvs118.xlsx-GSEA-GO-Unnamed_135
Caption: The PBMC transcriptome data from the CF (**Supplementary Table 5**)

Genes (44): TOPORS, SELENOK, DTX3L, TSPO, ARRB2, MAPK13, MEFV, ADGRE2, RNF13, KLF4, IL31RA, PSME2, CD55, FFAR2, TYK2, IRAK2, NBEAL2, ADGRG3, CACUL1, LATS2, NCF1, ADORA2A, MAP3K3, BID, MVP, SLC9A1, FOS, RARA, SEPTIN4, RIC8A, C5AR1, TIMP2, NPC2, GABARAPL1, TGFA, SPI1, SERPINA1, FPR1, ITGA1, PDCD4, TREML4, SLC11A1, ATP6V0D1, LAMP2
Column: SupplementaryTable5RNAseqGroupAvs118.xlsx-GSEA-GO-Unnamed_136
Caption: The PBMC transcriptome data from the CF (**Supplementary Table 5**)

Genes (44): ADRA2B, SOD2, FFAR3, PIAS4, TIMP2, TNFRSF1A, CASP4, CSF1, ADGRE2, SLK, ROCK1, LY96, NOTCH1, UBE2D1, SIGLEC5, CAMKK1, PLK3, S100P, DCUN1D3, NFKBID, MMP9, HTRA2, PIK3R5, RHOF, IL1R2, CCDC88B, SERPING1, SERPINB1, TAPBP, HERC5, MEFV, PSME1, RAF1, LCP1, DYSF, CHGA, GBP2, STX10, PTAFR, FPR1, NOD2, ARL8A, PSMB10, SCARF1
Column: SupplementaryTable5RNAseqGroupAvs118.xlsx-GSEA-GO-Unnamed_137
Caption: The PBMC transcriptome data from the CF (**Supplementary Table 5**)

Genes (38): GAA, RAPGEF3, COPE, GRB2, SOD2, ZYX, NFE2L2, MT2A, PSMB9, CD53, B4GALT1, RANBP2, BATF, SLC11A1, PRELID1, FLOT1, SOCS3, CD63, DTX3L, IDO1, UBE2B, GOLGA2, TNFAIP3, ALOX5, C5AR2, MUC5B, RICTOR, CDA, CHGA, THEMIS2, GDF15, IL12RB1, CASP4, PIM1, CCL3, CANT1, ROCK1, CORO1A
Column: SupplementaryTable5RNAseqGroupAvs118.xlsx-GSEA-GO-Unnamed_138
Caption: The PBMC transcriptome data from the CF (**Supplementary Table 5**)

Genes (41): LAMP2, BCL3, UBE2D3, CXCL8, GCH1, TRAF7, SLC2A3, FGR, RALB, QSOX1, AP3B2, CCL19, IFI30, FCER1G, MAP3K8, TSPO, SIRT2, ZYX, NLGN3, G6PD, PLEK, PSMB3, IL15RA, MVP, P2RX1, UBE2S, AGAP2, CSF1, CANT1, CD46, EPHB1, ICAM3, ATP6V0C, MAPK8IP2, PADI2, BST2, IL1B, CASP4, ADIPOR1, NFKBIZ, APOA2
Column: SupplementaryTable5RNAseqGroupAvs118.xlsx-GSEA-GO-Unnamed_139
Caption: The PBMC transcriptome data from the CF (**Supplementary Table 5**)

Genes (40): TNFRSF14, CD59, GCH1, PELI1, PIM3, PARP14, FCAR, GRN, LILRA5, IFI35, RAB1A, PRKD2, MVP, CXCL8, TNFRSF1B, FZR1, C3AR1, LTBR, BAK1, HDAC4, CTSD, RIGI, HFE, GAB2, IRF7, GLA, ARL8A, EDN1, TNFRSF1A, BCL3, SFRP2, INHBB, RAB20, SQSTM1, ADGRE5, S100P, NMNAT2, NECAB2, EPG5, UNC119
Column: SupplementaryTable5RNAseqGroupAvs118.xlsx-GSEA-GO-Unnamed_140
Caption: The PBMC transcriptome data from the CF (**Supplementary Table 5**)

Genes (42): LITAF, F12, SOD2, BCL10, ISG15, YTHDF3, PSME2, PELI2, TMF1, SEMA7A, GPR84, RAB43, GAA, VEGFA, CNN2, GADD45G, BAD, CXCL8, FGR, ITGAX, HCRTR1, NR1H2, TRIM21, GPR17, RIGI, WWP2, IMPDH1, CDA, VAMP5, PIAS4, PSMB10, S100P, S100A12, HLX, STXBP2, EPHB1, FCGR1A, IL27, PFKFB2, MMP25, CEACAM3, GRK2
Column: SupplementaryTable5RNAseqGroupAvs118.xlsx-GSEA-GO-Unnamed_141
Caption: The PBMC transcriptome data from the CF (**Supplementary Table 5**)

Genes (42): CSNK1A1L, ADM, SQSTM1, IFNGR1, WAS, S100A11, ARRB2, EFNB2, SLC2A3, IFNGR2, EP300, NFASC, SPATA2, CEBPB, RAC2, MAP3K3, CDA, PARP10, RAB11FIP1, IGF1R, NFE2L2, MCL1, MFN2, CD58, SIGLEC10, AIM2, PELI1, MCEMP1, SDCBP, PSME1, TIMP2, CXCL1, PARP9, CD55, TSPO, BAD, SPAG9, TYK2, QSOX1, IL33R, LILRB2, IFITM3
Column: SupplementaryTable5RNAseqGroupAvs118.xlsx-GSEA-GO-Unnamed_142
Caption: The PBMC transcriptome data from the CF (**Supplementary Table 5**)

Genes (42): FCAR, ALOX5, NMI, FOXO3, PTPRN2, SOCS3, FTH1, GLA, CFLAR, IL4R, SIRT2, CHMP2A, LTBR, DCST1, RGS14, MAP2K3, QSOX1, PSMB10, CD55, C3AR1, CR1, NR1H2, AKT1, ADAR, SPHK1, RND2, RELA, TYROBP, TRIM6, TRIB1, GGA1, IL1R1, PELI2, ADGRE3, TGFA, ROCK1, RGS2, MAP3K3, ADGRE2, ARFGAP3, GPR37L1, GBP2
Column: SupplementaryTable5RNAseqGroupAvs118.xlsx-GSEA-GO-Unnamed_143
Caption: The PBMC transcriptome data from the CF (**Supplementary Table 5**)

Genes (41): IMPDH1, OSM, ELMO2, STAT1, PARP14, TAP1, GLA, MGAM, PSMB10, ADAR, ANGPT1, RGS2, TNFAIP6, NDST1, SERPINA1, CEBPB, MAP3K3, CD177, NFAM1, SPAG9, IL1R2, IQSEC1, ALDOA, GPR84, CSF1, COL18A1, RAB1B, MT2A, SOCS3, HSPA1A, CARD16, ATP11A, NFKB2, TANK, PLK3, BST2, CR1, NCF1, IFIH1, TIMP2, BMP2
Column: SupplementaryTable5RNAseqGroupAvs118.xlsx-GSEA-GO-Unnamed_144
Caption: The PBMC transcriptome data from the CF (**Supplementary Table 5**)

Genes (42): TNFRSF1B, NLRC5, COP1, IL31RA, IKBKG, AKT1, ARHGDIA, NCF1, DNAJA1, FOLR3, IMPDH1, STX3, MAP2K3, S100A11, RELA, SCYL1, SIRPB1, ZFP36L1, LIMK1, BAD, MCEMP1, IL1RN, IFI30, GPR17, DOK3, TXN, GBP1, SERPINA1, PIM1, INSIG1, PML, PARP14, SELENOK, NBEAL2, PIAS4, TCIRG1, PROK2, S100A9, SPHK1, PPP1R15B, CLEC4D, IL1RAP
Column: SupplementaryTable5RNAseqGroupAvs118.xlsx-GSEA-GO-Unnamed_145
Caption: The PBMC transcriptome data from the CF (**Supplementary Table 5**)

Genes (43): IFI35, AGPAT2, NR1H2, TRIM25, FES, SART1, STX3, CASS4, NFKBIA, SOD2, ZFP36, SEPTIN4, GADD45B, NFAM1, IGF1R, PROK2, DTX3L, CD63, BAK1, MAPK8IP1, PIK3CD, YTHDF3, AP1G1, SIGLEC5, BST1, KIAA0319, ADGRE3, RGS14, HDAC4, HIF1A, FFAR2, QPCT, EIF2AK2, EMD, CYSTM1, ISG15, S100A11, NDST1, FTH1, FCER1G, NFKB2, TICAM1, VAV1
Column: SupplementaryTable5RNAseqGroupAvs118.xlsx-GSEA-GO-Unnamed_146
Caption: The PBMC transcriptome data from the CF (**Supplementary Table 5**)

Genes (41): G6PD, GPR37L1, SGK1, GSN, IL1RN, SOCS1, PLEK, ALDOA, MAPK14, ITGB2, TLR10, CD53, DTX3L, B4GALT5, SEC16A, PARP9, FGF13, NUB1, TRIM21, SPHK1, FTH1, ARF1, SERPINB1, ADGRG3, SORT1, SOCS3, RAPGEF2, STX1A, RAB5C, TANK, FBXW7, SERPING1, YPEL5, IFNGR2, MAP3K11, FPR1, IL18R1, MGAM, BATF2, ADAR, SH2D3C
Column: SupplementaryTable5RNAseqGroupAvs118.xlsx-GSEA-GO-Unnamed_147
Caption: The PBMC transcriptome data from the CF (**Supplementary Table 5**)

Genes (42): GLIPR2, TGFB1, CANT1, CLEC7A, STX1A, PLSCR1, PSME2, PPP1R15A, UNC13D, GRN, SDCBP, SH2D3A, ALDOA, DCST1, HFE, HDAC4, RHOF, RAC2, PLAUR, LAMP2, MAP3K2, SPAG9, CXCL16, FOLR3, FTL, EDN1, PARP14, STAT3, NLRP6, S100A9, SNX10, ADAR, CMTM6, CNIH2, DOK3, RASSF2, FES, HCAR2, ROCK1, DUSP1, IFITM3, FOS
Column: SupplementaryTable5RNAseqGroupAvs118.xlsx-GSEA-GO-Unnamed_148
Caption: The PBMC transcriptome data from the CF (**Supplementary Table 5**)

Genes (42): PRDX5, SEMG1, CYSTM1, IFITM1, CADM4, PACSIN2, NR1H2, BAD, PLAU, ARL8A, FOLR3, PINK1, GBP4, WBP2, PSME1, QPCT, YTHDF3, LILRA2, HK2, EP300, PPM1F, TP53BP2, GCA, RNF13, SEMA4D, CFP, OASL, APC2, TNFRSF4, FCGR2A, ARRB2, GBP5, FOXO3, CANT1, MEFV, MAP2K3, PTAFR, RELL1, NOTCH1, TOM1, B4GALT1, IRAK2
Column: SupplementaryTable5RNAseqGroupAvs118.xlsx-GSEA-GO-Unnamed_149
Caption: The PBMC transcriptome data from the CF (**Supplementary Table 5**)

Genes (40): TFG, RAB5C, PSMB9, SPI1, IFITM2, BCL3, SORT1, QPCT, TNIP1, GBP6, MVP, FAS, NR1H2, NEDD9, ING2, SEC14L1, BAIAP2, GRN, CPEB4, TREML2, CD177, CD58, LILRA5, PML, DGAT1, SH3BP1, SDCBP, GALNS, APOA2, SLC9A1, MYADM, HLA-E, TRIM25, PDE2A, YPEL5, IFNL1, CYRIB, IFNGR2, GAA, CLEC4E
Column: SupplementaryTable5RNAseqGroupAvs118.xlsx-GSEA-GO-Unnamed_150
Caption: The PBMC transcriptome data from the CF (**Supplementary Table 5**)

Genes (41): OASL, DCST1, CCDC88B, CYRIB, NFKB2, HERC5, SELL, RAB20, S100P, GBP7, TNFSF13B, S100A12, ATP6V0B, CEBPB, SIRT2, BID, TANK, IRF1, RB1CC1, CMTM6, BTG2, SLC2A3, NBN, NAPRT, AIM2, FTL, CASS4, SRGN, DYSF, CSNK1D, PLCG2, ISG20, RAB3A, TNFSF10, YPEL5, DDX3X, GNAI2, SECTM1, ANPEP, PSMB3, SELPLG
Column: SupplementaryTable5RNAseqGroupAvs118.xlsx-GSEA-GO-Unnamed_151
Caption: The PBMC transcriptome data from the CF (**Supplementary Table 5**)

Genes (42): WAS, FOXO3, TREML2, HTRA2, IFITM2, SLK, DDIT3, BRI3, NBN, CHGA, VAV1, HDAC4, FCAR, HYAL2, HSPA6, HAMP, SASH3, MCOLN1, MAP2K3, TOM1, CDA, CFLAR, HLA-F, MEFV, FLOT1, RAB43, SLC35B2, DYSF, MMP9, SOCS3, SIN3A, PARP14, CLEC7A, GCA, GRB2, BRAT1, LDLR, FTL, BID, IDO1, FGF13, TRIB1
Column: SupplementaryTable5RNAseqGroupAvs118.xlsx-GSEA-GO-Unnamed_152
Caption: The PBMC transcriptome data from the CF (**Supplementary Table 5**)

Genes (43): GALNS, FNIP1, CALCOCO2, GSDMD, FCGR1A, CHSY1, TNFAIP6, YTHDF3, ACE2, EIF2AK2, WLS, LITAF, CSF3R, TLR8, TNFSF10, ADAR, NEDD9, CXCL8, GCA, UNC93B1, ELF4, NR1H2, ROPN1L, SH2B2, CXCR1, WAS, IL12RB1, DGAT1, RARA, RAB24, ISG20, QSOX1, IFIH1, HTRA2, GNAI3, AP1M2, TRAFD1, CRISPLD2, PDCD4, CD58, MCL1, TREM1, GPR84
Column: SupplementaryTable5RNAseqGroupAvs118.xlsx-GSEA-GO-Unnamed_153
Caption: The PBMC transcriptome data from the CF (**Supplementary Table 5**)

Genes (41): GABARAPL1, GALNS, SLPI, CCL19, ACSL1, CFP, NAIP, IFNGR2, MEFV, IRF1, SORL1, CKAP4, RPS6KA5, ABCD1, USF1, SEC14L1, HDAC5, ZFP36, GGT5, CD63, PLEKHO2, SLC9A1, PLAU, PLAUR, ANPEP, TNFSF14, MCEMP1, PLIN5, LRRK2, C1R, GLA, RELA, MAPK8IP2, MAP3K8, VSIR, TNFRSF14, CYTH4, NAPRT, TRIM22, CASS4, IL18R1
Column: SupplementaryTable5RNAseqGroupAvs118.xlsx-GSEA-GO-Unnamed_154
Caption: The PBMC transcriptome data from the CF (**Supplementary Table 5**)

Genes (43): TUBB4B, CD177, FGF13, EP300, PREX1, SERPINA1, PIK3CD, NMI, UBE2D1, C1RL, AKT1, TNFSF13B, NAPRT, SLC15A4, IGF1R, HLA-F, MAP2K7, RAB1A, RNF31, ZFP36, APOA2, DCST1, GATA1, STAT3, BRI3, LAMP3, LDLR, IMPDH1, TGFA, PDE2A, TAPBP, CEACAM3, KLF4, ADGRE3, INHBB, TLR8, CRYBA1, VEGFA, STAT1, HSPA6, PRELID1, STAT2, TXN
Column: SupplementaryTable5RNAseqGroupAvs118.xlsx-GSEA-GO-Unnamed_155
Caption: The PBMC transcriptome data from the CF (**Supplementary Table 5**)

Genes (39): IFI6, MGAM, MAPK13, S100A11, GBP5, CSF2RB, QSOX1, COPE, THEMIS2, NFASC, NMI, POLR2E, UBE2B, NCF1, GADD45B, HSPA6, CRISPLD2, RICTOR, CORO1A, IRAG2, HIP1, NLRC5, RHOG, MAPKAPK2, ADORA2A, RAB24, DDIT3, LAPTM5, CLEC7A, RAC2, S100A8, CREBBP, RBCK1, TANK, NAMPT, TMEM119, LCP2, IL4R, GNA13
Column: SupplementaryTable5RNAseqGroupAvs118.xlsx-GSEA-GO-Unnamed_156
Caption: The PBMC transcriptome data from the CF (**Supplementary Table 5**)

Genes (43): BSG, LAMTOR4, AP3B2, MAPK8IP1, C5AR2, CD274, GLA, CTSA, IFIT5, PLEKHO2, AP1G1, FANCA, BMP2, FTH1, EIF2AK2, DOK3, SELENOK, BAP1, DUSP1, NLRP6, CKAP4, FFAR2, PLEK, C1R, IL18R1, VSIR, NR1H2, ZBP1, MAP3K11, CRISPLD2, JUNB, CCN3, BID, RIPOR1, CHRNB2, CCNK, IFIT3, ICAM1, EP300, BST1, NLGN3, PIM1, MAP3K8
Column: SupplementaryTable5RNAseqGroupAvs118.xlsx-GSEA-GO-Unnamed_157
Caption: The PBMC transcriptome data from the CF (**Supplementary Table 5**)

Genes (44): CXCL1, IKBKG, PLEK, ICAM1, SRGN, GPR37L1, FES, MAP3K2, PARP9, ANGPT1, TREML2, SGK1, CLEC7A, TGFB1, FCGR1A, HCK, IL10RB, ZC3HAV1, HTRA2, DYSF, CD46, C1RL, AGPAT2, TAP2, SDCBP, SLC15A4, CYSTM1, ALDOA, PLEKHO2, PIM2, MYH9, H3C1, LHFPL2, MCTP1, TSPO, NCF1, F5, UPF1, TNFRSF1A, IQSEC1, SIN3A, ZYX, FBXW7, IFIT2
Column: SupplementaryTable5RNAseqGroupAvs118.xlsx-GSEA-GO-Unnamed_158
Caption: The PBMC transcriptome data from the CF (**Supplementary Table 5**)

Genes (43): IFNL1, BCL6, IRF9, RIGI, PTP4A3, NCF2, SERPINB1, TNFSF10, LRRK2, PML, LTBR, ADAR, IRAG2, CHGA, STX11, RIPOR1, CCDC88B, FOS, RELL1, SRGN, CARD16, PRKD2, GCH1, H3C4, ROCK1, UNC93B1, SRPK1, ITGAX, RAB5C, NFKBIA, DOCK5, ADAM8, LAT2, LCP2, HAMP, CORO1A, F12, MAP3K2, CSK, RASSF2, GATA1, FOLR3, SEPTIN4
Column: SupplementaryTable5RNAseqGroupAvs118.xlsx-GSEA-GO-Unnamed_159
Caption: The PBMC transcriptome data from the CF (**Supplementary Table 5**)

Genes (44): CTSA, NFKBID, NCF2, CORO1A, KIAA0319, IL10RB, QPCT, MDK, TSG101, SIGLEC10, LCP1, GNAI3, SPAG9, LYN, GBP2, ADRA2B, PAK1, RAB8B, CREBBP, BBC3, GLIPR2, RIGI, GAB2, SQSTM1, DNAJC3, CMTM6, ROCK1, FCGRT, ZFP36, TMF1, LILRA2, CXCR1, SOCS3, PIK3R5, TREML2, IFITM1, PREX1, ING2, AGTRAP, SIPA1, FCGR1A, PINK1, RB1CC1, HCK
Column: SupplementaryTable5RNAseqGroupAvs118.xlsx-GSEA-GO-Unnamed_160
Caption: The PBMC transcriptome data from the CF (**Supplementary Table 5**)

Genes (39): RAF1, RAB8A, PDCD1LG2, FPR2, TGFA, FNIP1, YPEL5, IL1R1, SKIL, TOM1, GNA13, CANT1, NBN, PDE4B, CHRNB2, PIK3AP1, UGCG, GNA15, FOS, PSME2, AIM2, IFNL1, CLEC4E, CXCL1, EPHB1, RAB1A, PLIN5, CHMP2A, WIPF2, SPAG9, MME, ADORA2A, RIPOR1, ZBTB7B, PELI1, KIF1B, PELI2, ACSL1, PIK3R5
Column: SupplementaryTable5RNAseqGroupAvs118.xlsx-GSEA-GO-Unnamed_161
Caption: The PBMC transcriptome data from the CF (**Supplementary Table 5**)

Genes (41): LRG1, CSF1, PAK1, DGAT1, NDST1, SKIL, PSMB10, RAB5A, PPP1R15A, RAPGEF2, TRIM6, ING2, FTL, TNIP1, GRN, LHFPL2, GRB10, MVP, PSME1, TPST1, UBE2D3, TNFRSF14, CXCR3, DTX3L, TNFRSF1B, PDE4B, PADI2, CCNK, NMNAT2, RAP1GAP, CR1L, LDLR, BRAT1, HIP1, FAS, PLCG2, EFNB2, DNAJC3, CSF2RB, CHMP4B, NFKBIZ
Column: SupplementaryTable5RNAseqGroupAvs118.xlsx-GSEA-GO-Unnamed_162
Caption: The PBMC transcriptome data from the CF (**Supplementary Table 5**)

Genes (42): SPHK1, GSN, TNFRSF14, CHMP2B, GLIPR2, MAPK8IP1, GRK2, S100P, GGT1, GAB2, VAMP5, TSPO, ATF3, TANK, EPHB1, FERMT3, ANPEP, JUNB, LCP2, TNFRSF4, CR1, PSMB9, LHFPL2, CNGB1, NUMB, PIK3R5, IFIH1, SGTA, GCA, SYNGR2, PPP1R15B, BTNL8, CEBPB, RALBP1, GBP1, SGK3, RB1CC1, SERPING1, SMPDL3B, THEMIS2, PYGL, SEC14L1
Column: SupplementaryTable5RNAseqGroupAvs118.xlsx-GSEA-GO-Unnamed_163
Caption: The PBMC transcriptome data from the CF (**Supplementary Table 5**)

Genes (37): NPC2, INPP5K, CNN2, GGT5, SIN3A, GBP1, RB1CC1, NOTCH1, PHACTR1, STAT5A, GBP4, GDF15, FERMT3, ACTN1, BRI3, PPP1R9B, TSG101, CXCL1, CCN3, BID, LDLR, SYAP1, GLUL, SLC75A1, C5AR2, CLEC4D, INSIG1, GALNS, RALB, CRYBA1, FCGR1A, CDA, AKT1, CASP4, HERC5, PSMB3, ALPK1
Column: SupplementaryTable5RNAseqGroupAvs118.xlsx-GSEA-GO-Unnamed_164
Caption: The PBMC transcriptome data from the CF (**Supplementary Table 5**)

Genes (38): TNFSF13B, CHMP2A, ADM, CDKN2D, TIFA, RAB24, FZD5, APOA2, CD55, QSOX1, ADIPOR1, ACTN1, DOCK4, RCN3, TRAF7, RPS6KA5, NAPRT, PARP14, FANCA, FES, ALOX5, SIN3A, AGO2, VEGFA, SREBF1, SPRED2, F5, ROPN1L, DISC1, LST1, IL27, MAPK8IP2, UNC93B1, RGS14, TIMP2, CD14, ADCY4, ISG15
Column: SupplementaryTable5RNAseqGroupAvs118.xlsx-GSEA-GO-Unnamed_165
Caption: The PBMC transcriptome data from the CF (**Supplementary Table 5**)

Genes (40): RNF13, HSPA6, SBNO2, IFITM1, RELL1, TYROBP, CTSD, NFE2L2, HLA-E, EHD4, CNN2, F5, NECAB2, CACUL1, GAB2, PNPLA8, GNAI2, SASH3, SNX10, HDAC5, SQSTM1, NMI, GLUL, GRB2, GLA, RIC8A, PTAFR, ITPRIP, YTHDF3, ALPK1, SERPING1, CYRIB, LRG1, BAD, FAP, TREML4, CKAP4, UNC93B1, IFNGR1, CCNK
Column: SupplementaryTable5RNAseqGroupAvs118.xlsx-GSEA-GO-Unnamed_166
Caption: The PBMC transcriptome data from the CF (**Supplementary Table 5**)

Genes (38): UBE2D1, PDE2A, HCRTR1, RNF31, NECAB2, CAMKK1, PYGL, LATS2, HLA-F, HDAC4, MEFV, CD177, C1R, LAMP3, CRISPLD2, VSIR, NR1H2, BAIAP3, IFNGR2, ADGRE2, SNX10, OSGIN1, SLC15A4, JARID2, PARP10, MAPKAPK2, RASGRP4, STEAP4, PELI2, HTRA2, TIMP2, IMPDH1, TIFA, MYH9, CDK16, FFAR2, ADORA2A, GDF15
Column: SupplementaryTable5RNAseqGroupAvs118.xlsx-GSEA-GO-Unnamed_167
Caption: The PBMC transcriptome data from the CF (**Supplementary Table 5**)

Genes (39): IL33R, PRDM5, IFITM1, NPC2, RAB21, C1RL, CCRL2, IRAG2, PLEKHO2, EPHB1, CD46, TREML4, RANBP2, S100A11, SERPINA1, HCRTR1, SEMG1, SIRPB1, RICTOR, FFAR3, ITM2B, TRAF7, TNFSF10, ARF1, RBCK1, ADIPOR1, DENND1A, ITGA1, MUC5B, CASP5, DCST1, SREBF1, PHACTR1, ZBP1, LAMP3, CTDP1, CREBRF, LCP1, PRKD2
Column: SupplementaryTable5RNAseqGroupAvs118.xlsx-GSEA-GO-Unnamed_168
Caption: The PBMC transcriptome data from the CF (**Supplementary Table 5**)

Genes (39): TGFB1, AKT1, IL17C, BMF, C5AR2, TREM1, TNK2, CASP5, CD55, UBE2D1, ITGA1, CTSA, ICAM3, MYH10, BBC3, SIRT2, SH3BP1, NECAB2, GZMM, STX3, FZD5, LITAF, IKBKG, ELAPOR1, ARFGAP3, CHD1, RAB8B, IL15RA, TANK, HDAC4, RAB11FIP1, FTH1, CAMSAP3, CEACAM1, MAPK8IP2, ROCK1, SEMG1, SOCS3, C5AR1
Column: SupplementaryTable5RNAseqGroupAvs118.xlsx-GSEA-GO-Unnamed_169
Caption: The PBMC transcriptome data from the CF (**Supplementary Table 5**)

Genes (39): PLTP, PROK2, IFIT5, ALDOA, FZD5, FSCN1, EPG5, APOA2, PTPN6, PARP14, PLB1, GGT1, KIF13A, STX1A, TSPO, KCNQ1, IFITM3, ADGRE2, CANT1, ECE1, SLK, LTBR, NFKBIA, CXCL8, BMF, METRNL, RAC2, FES, RIPK2, PARP9, HCRTR1, LILRB2, PRELID1, SFRP2, MUC5B, NAPA, CD59, TOPORS, VSIR
Column: SupplementaryTable5RNAseqGroupAvs118.xlsx-GSEA-GO-Unnamed_170
Caption: The PBMC transcriptome data from the CF (**Supplementary Table 5**)

Genes (39): ZBTB7B, SORL1, MVP, NFKBID, SLC11A1, LHFPL2, ECE1, NDST1, RND2, IDO1, CISH, DDX3X, TRAFD1, CCL19, FOLR3, TNFSF10, PSME2, IL31RA, FOS, DCUN1D3, IRF7, ICAM3, SQSTM1, ZC3HAV1, ISG15, IL1R1, NEDD9, SIRPA, APC2, CD59, IQSEC1, RAB8A, RAB20, SOCS3, SERPINB1, VPS18, PLK3, PLIN3, GADD45G
Column: SupplementaryTable5RNAseqGroupAvs118.xlsx-GSEA-GO-Unnamed_171
Caption: The PBMC transcriptome data from the CF (**Supplementary Table 5**)

Genes (40): CASP4, ROCK1, OSM, ST3GAL6, IL31RA, PSME2, EPG5, UGCG, S100P, PSME1, RAB43, CHGA, PIM1, SEPTIN4, KDM6B, CASS4, TMF1, HAMP, BCL6, FURIN, IGF1R, FCGR2A, EXOSC4, HERC5, TNFRSF14, BBC3, DOCK5, BSG, MEFV, FCGR1A, QPCT, DIABLO, RND2, HDAC4, GOLGA2, TREM1, IL12RB1, SH2D3C, MCTP1, THEMIS2
Column: SupplementaryTable5RNAseqGroupAvs118.xlsx-GSEA-GO-Unnamed_172
Caption: The PBMC transcriptome data from the CF (**Supplementary Table 5**)

Genes (40): SH2D3A, TNFRSF9, SOCS3, CDK16, CALCOCO2, CDA, DTX3L, HIF1A, PINK1, BSG, UBE2B, RIC8A, CASP4, ATP7B, CA4, CREB3, SEMA7A, PIAS4, RAC2, PSME1, CANT1, ANXA3, GRB10, ZYX, FGF13, CHRNB2, LAT2, IFITM3, POLR2E, UBE2S, NAV3, BATF, PRDX5, C5AR2, GPR37L1, EIF2AK2, YPEL5, FKBP8, RAB8B, ASPH
Column: SupplementaryTable5RNAseqGroupAvs118.xlsx-GSEA-GO-Unnamed_173
Caption: The PBMC transcriptome data from the CF (**Supplementary Table 5**)

Genes (40): SELL, AGO2, ATF3, POLB, CRB2, MVP, SORL1, AGPAT2, LILRA5, PARP14, CA4, IL1RAP, IL18R1, IL1R1, F12, GNAI3, TALDO1, COL7A1, PRKD2, TNIP1, CARD16, FZR1, BAIAP3, FTL, PSMB9, RELA, QSOX1, TLR8, NMI, TRIB1, TSG101, MCTP1, RAB8A, TREML2, STK40, BCL3, ZYX, UNC119, HIP1, IL27
Column: SupplementaryTable5RNAseqGroupAvs118.xlsx-GSEA-GO-Unnamed_174
Caption: The PBMC transcriptome data from the CF (**Supplementary Table 5**)

Genes (39): FNIP1, GBP1, GSN, SYAP1, SELENOK, IL13RA1, TPST1, ITGAX, TRIM25, GPR17, PSMB3, GCA, STAT1, NUMB, NADK, HYAL2, P2RX1, GNAI3, TXN, TNFRSF1B, NFKB2, S100P, GCH1, S100A9, SHOC2, IVNS1ABP, GLA, GADD45G, FURIN, IFNL1, FZD5, EFNB2, LOXL1, DENND5A, HIF1A, SIGLEC10, TRAFD1, RAB5A, RHOG
Column: SupplementaryTable5RNAseqGroupAvs118.xlsx-GSEA-GO-Unnamed_175
Caption: The PBMC transcriptome data from the CF (**Supplementary Table 5**)

Genes (37): NFE2L2, ADGRE2, CDA, ADCY4, IMPDH1, PITPNA, TRAPPC5, BCL3, TRIM21, DNAJC3, LOXL1, STAT1, APOL2, GPR27, SASH3, PML, GALNS, CASP4, RARA, DAPK2, NECAB2, ADRA2B, WLS, ASTL, NLRC5, SOD2, DYSF, SYNGR2, SIRT2, RASGRP4, GADD45B, S100A8, OASL, DDIT3, B2M, CXCR1, PARP14
Column: SupplementaryTable5RNAseqGroupAvs118.xlsx-GSEA-GO-Unnamed_176
Caption: The PBMC transcriptome data from the CF (**Supplementary Table 5**)

Genes (39): TYK2, INPP5K, EHD4, CSF1, DUSP1, CD46, KCNQ1, WAS, LMNB1, PGLYRP1, LCP1, ASTL, RCN3, EIF2AK2, MME, IL31RA, TNFRSF1A, FFAR2, YTHDF3, NAPRT, SLC9A1, IFITM2, RAB3A, F12, ARAP1, ACSL1, TNFRSF8, CLEC4E, C3AR1, MAP3K11, PLAUR, TSG101, SGK3, CLK3, QSOX1, PLN, S100A11, CACUL1, SLC9A8
Column: SupplementaryTable5RNAseqGroupAvs118.xlsx-GSEA-GO-Unnamed_177
Caption: The PBMC transcriptome data from the CF (**Supplementary Table 5**)

Genes (39): NLGN3, TNFRSF1A, SMURF1, GPR65, PARP9, PLCG2, IFITM1, SREBF1, KCNE1, RAPGEF3, SDCBP, IL17REL, BAK1, CAMKK1, CTSD, FTH1, IFITM3, ISG20, PADI2, ABHD2, BRAT1, IFNGR2, INHBB, UBXN2B, BBC3, GLA, C1R, MAP3K2, ING2, CLK3, MYH10, SLC11A1, PLAU, GBP2, HSPA6, CHMP2A, FZD5, FGR, MAP2K7
Column: SupplementaryTable5RNAseqGroupAvs118.xlsx-GSEA-GO-Unnamed_178
Caption: The PBMC transcriptome data from the CF (**Supplementary Table 5**)

Genes (37): GAB2, ABHD2, LILRB2, CASP5, TNK2, TOPORS, CD46, MAP2K7, TRIM22, PLEK, PANX2, GNAI2, PPIF, MT2A, IL1RAP, CPQ, ALDOA, PLTP, SH2D3C, RAB20, ADIPOR1, DPEP3, C1RL, CXCL8, DCST1, RELL1, ADAR, VEGFA, SDCBP, CAMKK2, FFAR3, CRISPLD2, IMPDH1, UNC13D, NFKBIA, ARFGAP3, BCL3
Column: SupplementaryTable5RNAseqGroupAvs118.xlsx-GSEA-GO-Unnamed_179
Caption: The PBMC transcriptome data from the CF (**Supplementary Table 5**)

Genes (37): MAP2K3, IFI30, BCL6, RHBDD2, DYNLT4, TP53BP2, RAB3A, CYRIB, ZBTB7B, RNF31, SOD2, CCN3, EHD4, AGO2, ADORA2A, CFP, DIABLO, SH2D3A, S100A11, IQSEC1, DPEP3, RICTOR, ACSL3, LAT2, IFITM1, FOLR3, DCUN1D3, PHACTR1, YTHDF3, ING2, STAT2, RAB43, BAIAP3, CNN2, PLEKHO2, NIBAN1, TANK
Column: SupplementaryTable5RNAseqGroupAvs118.xlsx-GSEA-GO-Unnamed_180
Caption: The PBMC transcriptome data from the CF (**Supplementary Table 5**)

Genes (35): POLR2E, WBP2, TIMP2, CALCOCO2, GOLGA2, IGF2R, PDE4B, LILRA2, PARD6A, TRIM25, PNPLA8, FTH1, ASPH, SEMA7A, HYAL2, ARHGDIA, CACNA1D, PLAGL2, FES, RAB21, LRRK2, SASH3, IFI35, IFI6, GGT1, CAMSAP3, DYNLT4, LITAF, IL18R1, PLEK, WWP2, DNAJA1, MAP3K8, RNF175, QPCT
Column: SupplementaryTable5RNAseqGroupAvs118.xlsx-GSEA-GO-Unnamed_181
Caption: The PBMC transcriptome data from the CF (**Supplementary Table 5**)

Genes (37): ADORA2A, SEMA4A, RAB11FIP1, ALDOA, RAB1A, YPEL5, FANCA, WAS, UBE2S, MTX1, EIF4A3, CRYBA1, TFG, NFKBIA, ADGRG3, LCP2, FCGRT, NUB1, LRG1, FOS, ARHGDIA, NCF1, NAPA, SIRT6, FAP, S100A12, CD274, IL33R, STAT3, CADM4, LAP3, RIGI, PDE4B, OASL, IFIT3, UBR2, NFKBIZ
Column: SupplementaryTable5RNAseqGroupAvs118.xlsx-GSEA-GO-Unnamed_182
Caption: The PBMC transcriptome data from the CF (**Supplementary Table 5**)

Genes (35): FTL, CDKN2D, DNAJC3, IFIT2, CXCL16, RHOF, INPP5K, IDO1, MIDN, PLCG2, MCTP1, STXBP2, FCGRT, NAPA, FZR1, MDK, CCM2L, PYGL, SKIL, GCH1, BATF2, SEMA3C, VCPIP1, ZBTB7B, ZFP36, GADD45B, LDLR, MYBPC3, LCP1, IFITM2, FOLR3, NAMPT, SECTM1, DDIT3, TNIP1
Column: SupplementaryTable5RNAseqGroupAvs118.xlsx-GSEA-GO-Unnamed_183
Caption: The PBMC transcriptome data from the CF (**Supplementary Table 5**)

Genes (34): AZIN1, RARA, SLC35B2, NPC2, EPHB1, ISG20, FFAR3, GPSM3, VPS18, MDK, ACE2, TRIB1, TANK, GSDMD, GCA, CD63, GBP4, TNFAIP6, SGTA, NAMPT, VDR, USP32, UBE2L6, IRF9, QPCT, MAP3K11, PAK1, CD177, BRAT1, BCL6, IL1RAP, SESN2, RGS19, LY96
Column: SupplementaryTable5RNAseqGroupAvs118.xlsx-GSEA-GO-Unnamed_184
Caption: The PBMC transcriptome data from the CF (**Supplementary Table 5**)

Genes (36): PLEK, CAMKK2, SREBF1, RPGR, SIRPB1, GBP6, STAT1, PARP14, SEPTIN4, SLPI, TRIM25, YPEL5, GRINA, ATP6V0C, GALNS, PIAS4, MAP3K2, ZBTB7B, SELENOK, ARAP1, LCP2, FOXO3, GPSM3, FZD5, ABCD1, PADI2, NBN, TRIM21, NFKBIZ, LIMK1, PTPRE, PREX1, IL1RAP, CHERP, TRIM22, GGT1
Column: SupplementaryTable5RNAseqGroupAvs118.xlsx-GSEA-GO-Unnamed_185
Caption: The PBMC transcriptome data from the CF (**Supplementary Table 5**)

Genes (36): SEC14L1, TYK2, SEMA3B, CTSD, SHISA5, FNIP1, JMJD6, NIBAN1, STX1A, EFNB2, STAT2, GBP7, GPR17, MAPK8IP1, RAC2, SRF, NAPRT, FTL, OASL, GPR65, PIK3R5, IFT20, ARF1, IVNS1ABP, NFKBIZ, CD274, SERPING1, IER3, TAP1, IL4R, RAB8B, MYH9, TREX1, CFP, PTPN6, TUBB4B
Column: SupplementaryTable5RNAseqGroupAvs118.xlsx-GSEA-GO-Unnamed_186
Caption: The PBMC transcriptome data from the CF (**Supplementary Table 5**)

Genes (33): NFKBID, FOS, NFKB2, RAB8B, CEACAM3, GNAI2, HERC5, STAT5A, CSK, TRAF7, CYBA, PDCD4, HAMP, TRIM25, SIPA1, RAB8A, CREB3, BCL3, IFI6, IFITM2, CD59, GCA, NFE2L2, RAB36, RASSF5, FAM89B, CORO1A, RCN3, GBP2, FERMT3, HSPA6, COTL1, FFAR2
Column: SupplementaryTable5RNAseqGroupAvs118.xlsx-GSEA-GO-Unnamed_187
Caption: The PBMC transcriptome data from the CF (**Supplementary Table 5**)

Genes (35): FNIP1, FBXW7, BAK1, IFIT3, NOTCH1, PLK3, C1R, MT2A, CHST15, HDAC5, ANXA3, UBE2B, AP1G1, HLX, IRF7, RAB5A, FLOT2, PDCD4, ISG20, SEMA4A, FCGR2A, RNF40, VSIR, GCH1, GALNS, MFN2, GRB2, CRISPLD2, SIPA1L1, RAB21, SRGN, DUSP1, NFASC, SKIL, TNFRSF14
Column: SupplementaryTable5RNAseqGroupAvs118.xlsx-GSEA-GO-Unnamed_188
Caption: The PBMC transcriptome data from the CF (**Supplementary Table 5**)

Genes (34): SASH3, KCNQ1, IFI30, CR1, LILRA2, TRIM6, CCN3, HLX, NFKBID, LAT2, CFLAR, NBN, JDP2, SEMA7A, ACTN1, VDR, ATF3, PTPRN2, STAT5A, MYO9B, TRIM22, ARL5B, TLR9, PLEKHO2, NAPRT, C1RL, GGT5, RASSF2, SEMA3C, EPB41L5, SYNGR2, IFIT2, TLR10, EPHB1
Column: SupplementaryTable5RNAseqGroupAvs118.xlsx-GSEA-GO-Unnamed_189
Caption: The PBMC transcriptome data from the CF (**Supplementary Table 5**)

Paper: PMC7523134 (part 4 of 6)
